Paper: PMC10851152 (part 2 of 2)
Gene lists read by software from the paper's tables and supplementary files (Rummagene). Names were converted to human gene symbols, whatever the organism studied; row order is not kept.

Column: Table1.XLSX-Table_S13-Unnamed_4
Genes (1653): SNRPD3, RNH1, SEC11A, POU2AF1, PMM2, SDK2, CPNE7, YAE1, SPOCK1, FADS1, IFT27, RAD51B, RBMS3, LRRC49, MISP, RBPMS, TCF20, PLEKHA5, KLF9, KYNU, MAPDA, TNFRSF6B, TRIAP1, HOXD1, PPP1R9A, SNRNP48, SFRP1, DRC9, LIN28B, LATS2, PEAK3, CBLC, TRPM3, CALCOCO1, PSMA8, CCDC170, RNF34, PPIP5K1, CNN2, CHERP, FERMT1, MAST2, RINT1, PCNX2, NLRP6, MAPKAP1, SCAMP5, ETFDH, TEX44, ACSL3, VTN, PRR13, TMCO4, ALOX5AP, NKX3-1, CLNS1A, MROH9, KLHL5, NAGS, TYRO3, GIT1, FANCA, ANKIB1, GSS, FAM133B, GPR137, PDCD6, TNPO3, KANK2, GSDMA, TIGAR, CARHSP1, CLEC16A, STAT5A, POLR2E, IMPDH2, ZNF200, HTRA1, SERTM1, FAM227B, KCNU1, SLC16A5, STIM2, CAMLG, XPR1, EGLN2, HLTF, UBALD1, MSL1, SH3GLB1, POLD1, FAM117B, DDB2, VPS13D, PRDM16, CDX2, GPR35, RBP1, LRCH3, CBX7, ATP4B, LGALS12, RPL36AL, SLC30A6, HOXC10, UMAD1, PXK, SLC41A1, GARIN2, CAMTA1, FOCAD, ZEB2, ARFGAP2, ERG, TSSK6, MAP2K4, PDZD2, PCGF3, MACROD1, SHOC1, MYCBP2, TSPAN13, ZSCAN29, SPIC, PSD2, SLC22A5, VDR, KCNE2, SPATA2L, MMP24OS, STRN4, KMT5B, BPHL, FLT3, MAGEL2, SF3B1, MAFB, TALDO1, FOXP1, PHF14, NECTIN2, DNER, SETMAR, HOXC6, PRDM6, LEMD3, PITPNC1, C8A, PLD1, RARG, NDUFA6, THEM5, MYL11, PAK4, GMEB2, TNRC6B, ARAP3, HES4, SLF2, BMPR2, DACT2, GRK6, DLGAP1, MYLK, SLC2A4RG, PCDH12, WDR73, MTX2, ARL8B, KHDRBS3, BNC1, OAZ1, RIOK3, ADGRA1, SMIM5, RAX2, MYH1, SEMA3D, PCK2, NTN5, IFI30, MBNL1, RUNDC3B, DGKB, NAB1, LZTFL1, VWC2L, EEF1AKMT1, SLC16A8, IFRD2, PPP6R3, KDR, PHF20, KLHL1, MYO3B, FGD4, DDX6, EPB41L1, STIP1, TAF2, TMEM212, CYP1A1, ANO4, PSAP, TRMT6, VPS9D1, SDAD1, CCDC157, CRYGN, LEKR1, E2F2, PPCDC, SLC4A10, PFDN5, MFSD11, SEMA3C, MVB12B, SOCS1, APOC4, SDHA, ABCD4, LGALS2, VDAC1, AMOTL2, NATD1, ANXA2, LZTS2, GALE, CTNNA3, UCK2, BCAM, CEACAM20, TSPAN19, CCNT1, WAC, STX19, PLCL1, TMOD3, KCNIP4, PDE6H, BPIFB2, PTMA, EVI5, XPO1, LRRN4, CLEC1B, ACSS1, LTBP1, HECW2, TMEM213, PRKCI, CDCA7L, PKP2, PHF7, CPLX1, GOPC, ALX4, GCLC, PTDSS2, BBX, DNAAF11, B3GNT6, DAW1, PICK1, KDM2A, STPG4, SLC4A7, BCAS3, GNAT2, CDKL2, HOXC5, POPDC1, SPC24, BIRC5, GRHL1, PNKP, RYR2, TMEM240, COL20A1, SKOR2, RPGRIP1L, RTN1, TUBA8, PAX3, EEFSEC, DUSP22, ZNF771, SEC24A, CLPTM1, RSF1, TASP1, CDK2, TMEM26, MAP2K3, BNC2, YJEFN3, CREBBP, PLA2G2E, RDH10, PTPN3, FOXA2, PNPLA5, UBE2D3, DENND1A, ZNF597, GAS7, UTP23, IL4I1, APC, RAB5IF, EIF3H, TMEM140, C8B, FLT1, PDE6B, ABHD6, TTC3, CPEB3, AHCY, NPL, F12, PIK3R2, GSK3B, TGM5, SPTY2D1, DCAF11, ARHGAP15, MCOLN2, RPS29, MYO9B, LMBR1L, GAK, SERPINA1, SMCR8, JRKL, NLRP3, SH2D3C, PEX14, HMOX2, PRM3, FITM1, HHIP, ZNF740, EXOC3, HDAC7, ARHGAP45, ATP6V1E1, ADAMTSL3, DMRT2, RAB6A, TWNK, TP53I13, CCL20, PLK2, NOL11, NDC1, WDR17, KLHL3, EN1, KIZ, LRRC56, BAIAP2L2, ATXN7L1, MEFV, GJB6, PON3, TNFAIP1, PCBP2, RBFOX3, RPAP2, MGLL, IFI6, GHDC, XXYLT1, WDR86, ATP8A1, ANKRD33, ENOX1, PEBP1, CDK13, TOMM20, LCMT2, PAX4, HSPB9, JAK2, ETV4, PCBD2, GPX4, MAT1A, KRT23, CASR, PARD3B, SIRT4, TRIM67, RPL35A, GAPDH, KCNH4, ROBO1, ESPL1, LPP, NDUFV3, INSL6, TBCA, MINDY4, SND1, ZNF48, MCM8, CEP63, MKRN3, SAR1B, RIMKLB, PPP1R1A, ABCC10, SVEP1, KITLG, JARID2, AGR2, BICD1, ETNPPL, ANKRD44, PTGDR, AURKC, TMEM154, PDE4D, GRK5, RBM47, CEP57L1, ATF1, EXOC3L4, BRD8, SOX10, B9D2, KMT2A, CAVIN2, CNOT6, CD86, PDE11A, ALDH2, RD3, DBNDD1, NR1H3, DTNB, LMLN, TMEM179B, RAI14, CDKL3, PALMD, ATF7, DNAJC14, EDN3, HAUS3, TCF12, RBM24, NDEL1, STMN3, PDE3A, DBN1, CHRNA9, ARF5, ZFR2, IQSEC1, PHETA2, MYH2, CROCC2, C21orf140, GIT2, SECISBP2L, CCND2, HDAC3, DGKQ, ERP27, ENPP2, MDGA1, ELMOD3, PKD2L1, DRC4, KLF6, MAP3K7, KCNC4, GNA14, ARCN1, ACAP2, RBM4, CALR3, C9orf72, NOL12, CDH1, ZNF276, HOXD3, CACNG3, RIPK1, ZC3HC1, RMC1, MGA, EXT2, GNG8, FBXL3, DIP2B, NBEA, BRF1, IL6, GRK1, CANX, AQP8, FYTTD1, HLCS, TBR1, FEZF2, PPIG, SP7, ZIC2, RFTN2, RELL2, PCDH15, PLAAT3, GARIN5A, GLRA3, ARHGAP39, KRI1, ITGAL, AMHR2, AP1G2, GOLGA7, FDPS, KCNK1, TSHZ1, SARM1, UBE3A, DNAH9, IGFBP4, ZDHHC17, SNTG2, NDUFB8, ITPR1, SLC30A1, GHR, MYH10, POLR1D, GPR171, RRBP1, CERS5, ARFRP1, ACTR1A, CSGALNACT2, TGIF2, RNF222, RUNX2, UNC5D, ARHGDIB, NOP2, MYBPC2, WDR6, MYH7B, PPY, GATD1, CIB3, MXD4, TCF25, EYA3, PLIN3, MED12L, LIME1, CADPS, DTWD1, KBTBD8, RBM4B, NKX2-2, CSF3, CHRNA4, PSD4, PDE1B, WDR31, RIN2, THTPA, DYDC1, RAP1B, MTMR9, KAT2A, KATNAL1, KLRF1, PHLDB1, HDHD3, MARCO, FASTKD1, HIPK2, TMEM131L, CD63, FAM24A, CARD10, PAPPA2, OSR2, AGXT, ASH1L, SBNO2, PDHB, SEC61A1, EPB41, TMEM94, MITF, BHLHE40, CDK9, KCTD10, MRPL43, SCD, C6, BARD1, CD2BP2, PGAP1, APOBEC3F, FEM1A, NMB, ZSCAN2, GNAQ, IFT88, GTF2H1, TMC6, TMEM278, SLC5A8, DGKG, ASIP, SPAG9, KRT6A, FUCA1, PSMD13, TJP3, DNAJA2, PTPRK, FKBP11, PTK6, ARFGAP1, TBCE, LHPP, ST6GAL1, THRA, IDUA, CDKL4, G3BP1, HEY1, DNAJC2, CLEC12B, SASH1, SLC35F3, TBX2, EMC10, TMC2, ALKBH3, ELK3, SEMA3B, CDHR3, ZC3H3, OASL, RDH5, TBC1D17, CDC42BPB, TICAM1, ATG4C, SYNPO2, RAB29, AGRN, GRIA2, ZNF174, COL27A1, SLC35D4, CDT1, NDFIP1, ACVRL1, ZNF180, WDR88, PSMB1, BACH1, MASP1, JAG2, RNF186, CHN2, RCL1, LRIG1, MAU2, DNAH7, VSX2, MAMSTR, TGOLN2, CRLS1, ESRP2, MUC7, PDGFD, FOXN3, RARA, ABCG2, SLC68A1, CSTA, BCKDHA, GPHN, MUC13, POLR2F, DMAC2, FLII, MMP24, TNP2, BMP7, SOCS2, CLSTN2, UBE2B, TTC28, GUCD1, RSPH1, MDM4, IL22, GSDMD, BAD, PPP4R3A, ING3, PIK3CD, GNAL, CARMIL3, IGFBP2, TSPAN33, GCC1, SRMS, PDE6D, RNF212, MRO, POLN, MSH3, PSMD6, TAF5L, SLC24A4, SEC14L4, SIL1, CALN1, UBA6, PIGP, CDK17, PXN, EPHB2, GPR87, HEPHL1, LMNTD2, ATL3, PACSIN3, TOMM40, SORBS1, P4HTM, AFMID, ATG4D, ENTHD1, MOSMO, NFKB1, AHR, SERBP1, ZNF280B, ZNF318, GNAI2, DGKI, WNT1, SPG7, CCDC88C, PKP3, SEC14L2, DPRX, WNT10B, KDM3A, XPO4, DENND5B, ANO9, TGFBR2, TRPC4AP, SS18, SEMA4G, USP7, MN1, GALK2, SPATA31F3, EFNA5, CEP120, HYCC2, ABHD15, CD44, TMEM209, PIK3C2G, SKP1, GMFB, USP34, CCNYL1, XRCC4, PPDPF, CXCR4, RALA, GJB2, INTS6, UBTD2, RALY, PDZD7, ZKSCAN2, TCF7, LSM11, RTEL1, BTBD6, CACNA1C, POU2AF3, VSIR, TBCEL, SVOP, NR1D1, DALRD3, SLC44A1, TBC1D31, RPL29, SPATA21, PUS7, FAM168A, APRT, MIEF2, PLAAT5, SCN8A, PCCA, ICOSLG, FGFRL1, RAB5C, NXF1, TAOK3, TARBP1, RNF170, MESD, ARHGEF10, ADAMTSL1, UBE2H, MAPKAPK5, RYK, SPARC, GATM, SESN1, LIN52, KANSL2, ADAMDEC1, WNT8B, SNX24, ID3, TCF4, GATAD2A, EEF1A2, SEPHS2, GRID2, NANOG, ZBTB20, SIGIRR, C2CD4D, RXFP2, HIF1AN, CATSPERB, HOXC4, CRYBG1, DNAJA3, ACP2, CLEC9A, ASB7, PTGFR, TMEM196, CCDC127, DHX58, SOBP, POLR2G, PGGHG, NCCRP1, GPR61, PDXP, GRAMD2A, ABCC5, FSD1L, DDN, ETAA1, GCNT1, EBF1, PDCD6IP, ANKRD65, TAOK1, ARHGAP29, TMEFF1, SLA2, PMPCB, CAP2, YY1AP1, OPRD1, TMEM266, SIM2, ALAD, AP1G1, COQ10B, SLC7A10, SYT10, ARF3, GMNC, RAB8A, TIMP3, AADACL3, PAX5, MROH2B, CRTAC1, PLXNC1, SLC39A10, FADD, FAM76A, ERC1, ASAP3, MYZAP, LPAR3, S1PR5, MICAL3, COMMD5, B3GNT3, RNPEPL1, TBC1D10B, DHX8, PIGG, DACT3, KRABD2, ATOX1, AHCYL1, GRIK2, LSMEM2, SENP8, ARMC2, PPIC, RDX, GNG2, SPIB, SH3BP1, AZU1, TNNC1, GALNTL6, NMRAL1, XAF1, VWA1, ST8SIA6, G3BP2, NMNAT3, PLEKHB1, FBN3, ANKS1B, BPTF, CRYL1, CDK10, APOC2, EPB41L4A, MC2R, RTN4, CCDC141, FOXP2, GALNT15, HPS5, FEN1, CROCC, CHAMP1, FAM81A, DOP1B, ATP13A3, MRPL58, RPL26, GLIS1, NDUFAF3, POLH, DNAAF2, AKAP6, TLL1, ADGRB1, CAPN10, GALNS, ZMYM2, FOXN1, ITGB5, RAP1GAP, EPAS1, MRPL20, MYL3, L3MBTL2, CDC23, SDK1, LRP5, PLN, DLGAP4, SAMD3, MUL1, RPS12, BLTP3B, SIAH2, SIPA1L2, PLA2G15, DNAJB8, LINGO3, EML6, BAZ1A, STRA8, NPFF, TMEM80, BHLHE23, POPDC3, SLC6A17, IL26, CEMIP, MAP3K12, ESRRA, MAST3, PALS1, KCNJ15, SACK1C, LYPLAL1, RUSC1, PRM1, FNDC11, ARL13B, TCHP, SLC4A8, FAM120B, SMIM11, RALBP1, CLN5, ATP2B1, BMP6, PDCD2, ZBTB40, SLC46A3, GON4L, FPGS, ABCB1, EIF2S2, P2RY14, MICOS10, GRB10, SEC14L3, AP1M2, IL33, FBXO42, SETBP1, LRRIQ1, AHRR, STON1, TAF4B, ABCA7, FAM241A, SUOX, DRD3, RBM26, JAK1, DEF8, UBXN10, VAV2, SFXN3, DYNLL1, OTUD3, MYO15B, IFFO1, MAMDC2, RPS26, GPATCH1, MVK, MKLN1, TRAF3IP2, P3H2, MGAT1, PITX1, PAM16, SUDS3, RTN4IP1, CD9, PITPNB, ALK, ACER3, CPLANE2, NALF1, PIGS, SPRED2, SHISA9, ZGPAT, XTBD1, SMAD7, ARHGAP42, CLSTN1, SIRT3, PC, RIN3, ACTR3, ARHGEF16, KIDINS220, DIAPH1, DNAH1, IRF2BP2, GPC5, TP53BP1, CASC3, DLK2, RBM48, DAPK2, ICE2, MAP1A, GPCPD1, SLC26A5, TMEM223, BPIFB6, CPLANE1, DENND4C, CXCL9, KRT74, CCDC7, SLC9B1, TCF7L1, PSMC2, CD79B, CATSPERZ, MORC3, SP1, SEC31B, PSMD1, PRKAG1, ARHGEF5, TTC7B, ORC4, NCAPD2, MPP2, GRB14, EDEM1, IGSF10, MAP4K3, CDK14, FBXO39, TMEM235, APMAP, TSEN54, GPR149, LLGL2, SH3RF3, PLPPR3, ROBO2, TNFRSF19, TIGIT, CHORDC1, PALM2AKAP2, TRAM1L1, TMEM163, PIEZO1, NLRC4, ORMDL2, EXOSC5, KDM4C, RPS6, NAA60, CTNNA2, HPS3, KLHDC10, KLHL41, TRAF5, HOXC13, SLC9A3, RASGRP3, PAPSS1, SEBOX, HSH2D, ANO1, GNPAT, WIPF2, TMEM91, LRP3, APBA3, TK1, POMP, FGR, SLC61A1, KRT5, LRR1, CLEC12A, BAP1, IL17D, SELENOT, GTF3A, NUDT14, MANBA, FAM193A, SLC18B1, UBASH3A, PEX1, DSTN, ADSL, ERLN, IGSF23, CYREN, ITGA7, ORC2, PPA2, DHH, CNOT4, RCE1, MREG, SCN4A, FCHSD1, RNF31, SDHAF3, MAP9, SOX6, ATP6V1D, CGA, RPL13, TMC8, PHF24, SUFU, PSMC6, EDC3, SOCS3, RORA, PSMD14, KIF1A, TAX1BP1, DDC, USP48, MCHR2, TPK1, UPF3A, NUP155, RORC, JPT1, ETFA, TAF7, NUP62, NAGA, ZFHX2, SHISAL2A, TNS3, TC2N, NECAP2, XPO5, KIF20A, MGAT5, HTR6, GJA3, TJAP1, LLGL1, SRSF9, SCAPER, CDKN2D, ZNRF3, KCTD2, SIX1, RAPGEF2, SPTBN2, B3GNT8, CYP2D6, TLE4, PDZD9, TFDP1, MGAT2, HACE1, SSU72, ANKRD13A, GJD3, PGAP4, SMO, LRRC28, TRPM7, KCNK4, SPATS2L, TPM4, PFN3, PLEKHM3, IKZF4, EEF1AKMT2, ITPRID1, NDUFA13, KCNQ2, SYCN, AKT1S1, PLCB3, RNF38, ERAP2, MAML1, CHADL, BMP5, P2RY13, GNAI3, TUBGCP4, TMEM11, DIP2C, SLC38A9, LACTBL1, UTP18, SLC12A8, VWA8, MYRF, ATP10A, RICTOR, TMEM232, IL19, MAP3K21, RETSAT, APBA2, ATF5, SLC2A3, VRTN, CPQ, XRN2, SCN9A, PID1, ERCC6L2, EIPR1, RPL7, RHEBL1, PFKFB2, CCDC82, NAPEPLD, TGM7, MYF5, HOXC11, FGF7, SIM1, GFI1B, BLOC1S1, ATP5ME, PAX2, EIF6, NISCH, ARL1, POLR3A, TPD52L2, SMIM23, WBP2NL, LAMB3, RASGEF1A, ITGB7, SULT4A1, CDR2L, DIS3L2, TMEM258, CASKIN2, RHOU, TCL1B, OSMR, SERTAD2, SPIDR, PSMD3, ZNF385B, SEMA5A, SSH1, DAGLA, ARHGAP21, PHLDA3, MYBPC1, PVALB, PGS1, ESRRG, VASN, RPH3A, DUSP28, CPED1, BTBD8, TP63, CHD4, MBOAT2, MSRB3, RAPGEFL1, KIAA0753, TANK, KMT2D, CRADD, NRIP1, RPN1, CDC16, MFAP5, CDIP1, PRKG1, AQP9, DYM, MAPK4, GRK2, DAO, PM20D1, HERC1, HOXC9, G0S2, YOD1, ALDH1A2, CD82, RCC1L, RUBCN, DIP2A, NUB1, CNIH3, PRUNE2, SLIT3, TRPV4, GLRA1, DNMT3L, DELE1, IRF9, LGALS1, MMAB, SAXO2, RASSF7, RNF183, PRPF18, NRF1, PSTK, MICALL1, ABR, FSCN3, P2RY12, APOE, ZIC5, ATP5PD, CLINT1, PTBP1, NTN4, UPB1, LYPLA2, PLGRKT, ERICH1, FOXJ3, DCTPP1, MGAT5B, ABHD16B, LNX2, NLRP12, EMC9, RECQL5, ZNF7, KNDC1, SLC35F5, MAPKBP1, TARBP2, ERCC6, SFMBT1, EGFR, AHSP, CAPZA2, THG1L, FOXN2, ZBTB43, FKBP2, MRPL42, PRR15, HAUS8, ZBTB46, MGP, COQ5, CBY3, NKX2-4, ZRANB1, CALD1, MXI1, AGPAT5, PCBD1, SMC5, FAM222A, NUCLEOLIN, KDM2B, CNBD2, PREP, COG6, BPIFB3, RCOR3, LDLRAD3, TOP2A, FAM53B, RPAP1, PHLPP2, OLA1, GPR156, HRAS, FNDC10, ZNF18, SLC49A3, FBLN5, PSME2, MTIF3, GATA2, OSBPL9, HSD11B1, TDRD3, SSMEM1, UNC119, ENG, CSRP1, ZCCHC24, EXOC6, BCL2L13, PCDH1, SEMA3G, THAP1, URAD, PSME1, NFATC3, EDNRB, PRKCE, BSPRY, IL12RB2, MBTD1, PTPRD, ALOX5, SNED1, ABHD17C, SLC16A10, SLC22A4, FAM32A, TEAD1, HOXC8, SYNDIG1L, DCBLD1, GALNT10, SLC26A1, SLIT1, TRIB1, CDC6, STMN2, ARIH2, TET2, DNASE1L3, SRGAP1, ZNF385C, MRPL54, WDR91, SRPK2, PODXL, NAALAD2, TDP1, KMT2E, ISG15, B3GALNT2, SOX9, GPR157, EFCAB10, SAP30BP, PEX26, CDH23, HMGCL, TIPRL, CD200R1, REC8, SOX13, LRRC14B, CSAD, LUZP2, GPX7, PRKD2, NCKAP5, ANKRD28, MAB21L4, FOXO3, MYO5C, TNFAIP3, EP300, TNRC6C, BPIFB4, HCRT, MYL9, BAMBI, GINS4, AP1M1, XYLT1, DEUP1, GNG7, GGA1, CGRRF1, CATSPER3, MED24, TMPRSS3, PPP1R14B, VIPR2, ADCY5, POLDIP2, MATK, LRFN4, FOXL2, PDZRN3, KRT71, HOXD8, TESPA1, GATC, VMA12, FCHO1, CD69, ARMC7, XKR6, WDR4, DMBT1, PDXK, PRR7, LIF, TMEM175, GTF3C5, KCNT2, ATRNL1, PLAG1, SIX3, PYY, DRC2, TMEM38B, RAB5B, KBTBD12, STX5, BCAS1, CLN8, RNF215, ALDOC, SARNP, GLIS2, TBP, BID, ENTREP2, DOCK6, PRRX2, TAF6L, MC1R, CYTH1, HOXC12, NSUN7, ARMC9, GMPS, SPIRE2, HS3ST5, PRDM1, ATP5MC2, TMEM86A, CSMD1, SMDT1, SUMF1, CCDC146, JADE2, KEAP1, IFITM5, RELB, STYX, EIF3L, PIP4K2A, SCAND1, PLEKHA7, COL6A1, ZNF462, TOP3A, SLC9D1, UBE3B, PMEL, NT5C, AAAS, TMEM167A, LIMA1, CAMK2N1, POLE2, REEP3, ATP6V0A4, PLA2G1B, BTRC, HMGCS1, CALM2, ZFYVE28, UTP20, EPS8L2, MTFP1, GDF11

Column: Table1.XLSX-Table_S14-Unnamed_6
Genes (57): BCL2L13, CHORDC1, UTP20, TARBP1, SIAH2, TDRD3, TLL1, CLINT1, B3GALNT2, ENPP2, FOXJ3, SLC16A10, APOBEC3F, WNT8B, NMNAT3, CDKL3, TBCE, DENND5B, WDR88, SOCS1, TTC28, AHSP, SETBP1, RBP1, MYL9, TAOK3, XTBD1, PARD3B, SH3RF3, BID, ARL1, MED12L, IRF2BP2, PXN, MTMR9, NLRP12, ATF7, MC2R, ANKRD44, P3H2, PSD4, GPATCH1, CDC42BPB, PITPNB, TGIF2, ZBTB40, PEBP1, UBE2B, LNX2, PRDM16, NAB1, RBFOX3, LRP3, PREP, LIN28B, SIRT4, PXK

Column: Table1.XLSX-Table_S16-Unnamed_4
Genes (1317): NCDN, CFAP77, EPOP, USP32, PRKCE, MAP3K8, TBC1D9, NUDT15, NTRK3, C2CD4C, GIT1, KEL, ZFTRAF1, LHX8, NPY, TMEM163, SKA2, PDE5A, ANKAR, PM20D1, USP20, MFSD6, ZWINT, SDS, KDM4C, CRPPA, TRAP1, GTF2I, ATL3, GNG2, TRIO, MLLT6, TDRD7, TEX2, CERS6, POLN, ODF2, CREBBP, PIP4K2B, ABHD12, FAM193A, B4GAT1, ATP6V1C1, DRC8, MTCL3, CERKL, PRR5, PRR11, DDR2, ASB6, TRIM58, SMO, PAIP2B, GKN1, SEC13, GALNTL6, ZFYVE16, TAF15, MAP2, KSR2, LCORL, SOX2, ARHGAP10, ACER2, HIRIP3, MTTP, CAPG, ANKRD16, CFAP299, GDPGP1, SERTM1, BCAS1, SYT12, NXN, SSBP1, MYD88, TMEM267, TTLL1, CNNM2, TAOK1, GPR22, GNAT2, TTI1, SLC44A2, MAP4K2, ENKUR, EPAS1, RRP8, ARHGAP25, FIGN, AKR1D1, NVL, VPS33B, USP13, TMEM107, PHF12, UCN3, CCRL2, AK4, SLCO2B1, PCED1B, PLCB3, MEIOB, RP9, FMO2, ASIC1, PRKD1, RABEPK, GORASP2, SCAF4, DYRK4, PPP1R18, GPR160, ABCF2, NCAPD3, FOXN3, KRT23, SAE1, DENND1A, YIF1A, TIPE2, AKAP3, DCAF16, SDE2, SUZ12, HUNK, WDR97, PLCD1, SNAP25, VPS13A, CRK, ITGAM, NFATC2IP, MYOZ2, GPAM, UMAD1, FBXL17, MED31, SHARPIN, PDLIM1, TRIP4, SACS, RNF145, CYLC2, RAP1GAP, ZNF597, KRT40, SH3RF3, SPAG6, HOXC12, OXCT1, WWP1, GRIK4, TEX261, PAXIP1, PSMB2, FKBP14, CCSER1, GAREM1, SCN11A, GLYATL3, CTNNA3, NCBP3, CYP17A1, PTPRE, DGAT1, CD244, TSPAN33, FAM222B, PLD1, TMX3, EPHB2, CLTC, SPNS1, PRUNE2, PLXNC1, PTRH2, KBTBD4, CFL1, MGAT5, VPS13B, PIK3CA, MGAT1, RLBP1, KCNQ5, ANKRD53, GPT, FBXL7, KCNE2, RNF43, PYGM, THSD4, HNRNPF, TSR1, LPGAT1, CDKN2D, PDPR, LMLN, HCN1, TTC21A, BRCA2, DRC11L, MTFMT, TAOK2, RABGEF1, RBM19, XYLB, DLEC1, RAD51AP1, WFDC13, MYO1C, NUDT2, CYB561, C21orf140, DNAH14, PPP1R16A, RBM26, PFAS, MRM1, FMO4, PLGRKT, GNA13, GZMM, MEN1, NSF, RPS24, FAM78B, SOX8, NR2E1, DAPK2, NOD2, KCNIP4, SPATA22, SLC6A4, SLC47A2, BTRC, HAT1, RASAL3, HSF1, DENND5B, NSRP1, POU2F1, ADSS2, MED13, PTPRK, PDCD1LG2, ASTN1, CCDC87, ZFPL1, TMEM33, FBXO42, RHOD, TRIM66, EXOC8, SCD, CDIP1, SRSF1, CD274, ESRRA, NID2, DYNC2I2, PAXBP1, SCGB3A2, NPVF, VASN, STXBP6, USP3, ARL8B, RAB38, OLFM1, PKN3, LYRM9, NLRC3, MATN2, GNAI3, SLC35E1, LAPTM4B, C1QTNF8, ILK, SORBS1, EDEM1, PANK3, DIP2C, STX19, BLM, KLC2, TENM2, IRS2, SPOP, METAP2, GRK5, SMPD1, NUDT22, MNT, CD247, FAM221B, SLC30A9, TECRL, FAM89A, MED4, DLL1, NMD3, SETBP1, KIAA1217, RIC1, MRM3, CCDC180, GINS4, GART, NOP56, GJB2, BRD3, ABR, C1QTNF7, ASPHD1, AKAP6, KPNA3, POU4F1, TXNDC17, DENND4C, CBS, SSBP2, RIMS2, AP1M2, ST8SIA6, PIP5KL1, TCF7L2, NCAPG, MCTP1, PFDN1, WIPF3, NUDT14, NR2C1, CLEC19A, IFT38, PTPMT1, SSH2, BBS1, DNASE1, PKD1, ARRB1, RPS19, TFF1, MSMB, GRK2, PSPH, CARNMT1, NT5C3A, KCTD7, CCR7, GLE1, TAS2R3, UNC13C, CCDC88B, WFDC11, SYNJ1, SLC9C1, NHLRC4, SLC51A, ADCY10, TRAPPC10, USP53, MPDZ, SYT9, VPS72, KCNK4, NIPSNAP2, TDRD3, GUSB, HOXC5, ADH7, PHKG1, HMOX2, UNC80, TRIM3, CMPK1, KATNIP, UNC13B, LRP1, PPP6C, FNBP1, LHFPL7, TRMT10A, RAB29, PELI1, ERBIN, BMPR1B, CCT4, GBX1, UHMK1, XPA, PDS5B, ANKRD28, MCAT, UCK2, PAM16, NRM, WDR48, PCLAF, MTMR3, FOXO3, ST6GALNAC3, CCR5, SLC1A1, LMNTD1, SLC33A2, ASCL5, ADAMTS16, PPP4C, TMEM42, HORMAD2, OTULINL, POU2F3, PRKAR2B, RASAL2, SFTA2, CRACR2A, PCDH9, PLAA, FBLL1, TBKBP1, TSPAN2, PRKCI, ATAD2B, FOXE3, TMC5, NCKAP5, ALDOA, PMS1, RPS6KA4, ZBTB43, FGF14, SPTAN1, PLXND1, TFAP2E, PSD3, EMSY, CA12, APBA2, CRLF3, RARS1, SGCG, GPR6, STAT6, NMB, TMEM151A, KAT7, ODF1, SYVN1, ART3, CLDN8, FAR2, CAMKK1, KLHL8, CDH17, ILDR2, EEIG1, RAB26, RIMKLB, GKN2, ACO1, KCNA5, PGBD5, SPNS3, INPP5K, VEZT, OXSR1, ARFIP1, FOSB, NPR2, PCDH12, TPBGL, RARA, HLX, ALMS1, FANCI, ARFIP2, PRPSAP1, ANKRD13B, MADCAM1, TLR4, NKX2-2, USP48, SORL1, SCPEP1, GTF3C3, SPATA13, METTL8, SMG6, SETD7, SCFD2, ELMOD3, KIF11, SH3PXD2A, GSG1L, GABRA1, ISL2, KIF13A, POP1, TANC2, TNFSF4, TMEM219, PIP5K1A, GSDMD, CHN1, LIF, SLX4, U2AF1, RSBN1L, PPM1B, SMARCD1, UBAP2, WDR26, CD1E, ITGA9, INTS7, HGH1, DENND2B, SEMA6D, ZNF165, RYR2, AS3MT, SNAP23, MRPS18B, MVB12B, ZNF207, RPS6, ADAMTS1, NAGK, WFDC9, ZG16, HAUS2, SRP54, PIEZO2, GDE1, SLIT3, IKBIP, EGLN1, BORCS6, RUNX2, CAPN15, LDLR, DYSF, SMARCA4, GTF3C1, AFF1, TRPT1, KIF26B, KCNK17, CCDC152, TUBGCP6, GNG12, GNPAT, PAFAH1B1, TMEM8B, ANK3, MAK, PTPRG, B3GAT1, NACC2, GHRL, DNAH2, NOS2, CHCHD2, TMED7, PTH2R, OTUD1, SLC5A9, SCX, NALF1, CD248, STIP1, KIAA0753, SLC38A4, RAP1GDS1, BICD1, TBX21, OSGEPL1, ERGIC2, HAGH, SETD5, TP53I13, TMEM250, SMIM7, SLC25A12, PDE4B, DPP6, ANKDD1A, MDC1, SGSM2, PKD2L1, QRICH2, ABCA10, NLK, NOVA1, TBCK, SPNS2, RAPGEF4, NTF3, PEX5L, FAM168A, QPRT, BIRC6, ATAT1, PURA, SMIM23, HS3ST6, CFTR, CEP350, IRF8, ATP6V1A, FAM135A, CDK5R1, ANKFY1, EBF4, PSMB3, TMEM68, IL23R, EPB41L4B, ORMDL1, ITGA4, WDR73, PLPP2, SCRT1, UBAP1, CATSPERH, TRIM67, KCNU1, WASHC5, TRIM37, KPNB1, CTDSPL, TRABD2B, STX17, OTUB1, DNAJC4, FASTKD3, ZSCAN2, INO80E, SPRTN, NME3, ERAL1, NLRC4, ZDHHC19, ACTN3, ZNF280D, CPEB3, TUBAL3, GORASP1, TSPOAP1, SH2D1B, BAALC, EXOC6B, PLBD2, ARNT, LRRC3C, TRIM72, FAM117A, GTF2H4, FER1L6, SLC44A5, BAIAP2, PLAAT3, ZNF664, MAP2K3, CFAP298, NECTIN3, HOXC4, ATP1A1, C1QTNF9, ZMYND11, KIAA1671, ACAA1, FOSL1, VEGFB, ADCY2, RPA1, RAB1B, WDR11, OAF, NDNF, SLC39A10, FBXO4, G3BP2, MIER2, VRK1, CDCA5, CACNA1H, FAM168B, ALPK2, EXOG, PLEKHA8, ADGRG7, MXI1, SLITRK3, CISD3, SLC29A2, KHDRBS2, MKLN1, UBQLNL, TPSB2, KIFC2, TPGS1, CFL2, KLF2, TMEM50B, RAD54B, RAB11FIP5, KCNK16, HEATR5B, SLC23A2, FLOT2, NTMT1, KCTD13, HSPH1, SOX6, HOXC9, TTC21B, DPM2, WFDC10B, CENPQ, FAM151B, TIMCC, TMEM63A, JPT2, RECQL4, NSMCE2, CNOT6L, KLF6, MAB21L1, SET, ZCCHC7, ATAD5, LPP, TEFM, ADGRD1, N4BP2L2, NXPH3, DCLK1, TFEC, PRDX5, SPAG8, HPX, MYO1D, CNIH4, SSTR5, RIDA, TMEM106B, TEKT4, BRMS1, ZBTB20, TAF10, COMMD1, ARV1, MAPK12, KLHL5, USO1, TOR1A, IER5, HOXC10, TFAP2A, SLC14A2, ITPK1, CALCB, SOX11, NRCAM, PRKG1, WNT11, BNC1, GRID2, RPL27A, ATP6V0D2, COG6, CSTF2T, ICOSLG, PHACTR1, PHC3, MAPRE2, FAM120B, GRM7, TMPRSS7, SCNN1B, ACER3, RBM6, FAHD1, PAIP1, SMAD9, SUMF2, OBI1, LBX1, DPP4, COL27A1, CATSPERZ, GALNT8, UTP18, MED26, EBF1, ACVR2B, MTPAP, CDK5RAP2, IRX4, NBEA, ADCY9, PYCR2, GPR137, LEPR, STX6, RTN3, SPG21, CNTNAP2, XIRP1, MVP, FAM184B, DNAJC28, ZNF174, PCGF2, PGLYRP2, SNX20, GNB1, NDUFA9, TBCEL, TIMM10B, CELF1, COL5A1, DYNC1I2, DMRTC2, SUCLA2, KDM2A, EFCAB5, IGIP, CPQ, SNX3, TIAM1, PTPRT, GCFC2, ASB10, DTNA, HTR5A, EFHC1, KIF24, GRIK2, SLC25A19, RXRA, CIPC, OSBPL3, RGS22, TMOD1, COG5, MAPK8IP3, FSIP2, MECOM, MTRR, CCDC85B, CLASP1, NATD1, CMKLR1, YTHDF3, LMTK1, ATP2A3, SLC30A6, RFX7, NCOR2, PELI3, SEZ6L2, GLB1L3, BCL2, TBX5, RACGAP1, TRMT112, AFG1L, CSRNP1, TAS2R5, THSD7A, GCSAML, ZNF638, ALDH3A2, LYPD4, PSMD11, HS6ST3, N4BP2L1, TPP1, THSD7B, MUS81, POLR3A, TRHR, ATP8A1, SPATA19, KRI1, KNOP1, TLN2, ZC3H15, KCNJ16, CTSF, TNS3, GABRG3, DNHD1, UBE2I, GTPBP4, HELZ, WIPF2, TGFA, BLMH, VPS35L, MPP7, LAT, TPST1, ETFA, ESRRG, MMP28, TMEM167A, FAM177A1, BOP1, SF1, KCNS2, SHC2, SCRN1, SDC2, CD9, SLC25A24, GLDC, MYORG, CEP83, VPS51, FAU, TIGD4, WDR33, BRD3OS, MINDY3, ATP6V1E2, SLC13A5, TRIML1, MYO3B, RFXAP, PRDM5, RTN4RL1, DHRS9, RETSAT, GABRA6, TULP3, ZAR1L, DNAH9, SLC24A2, SNX32, DEGS1, CCDC150, TMEM132E, CDC34, FAM184A, SENP7, SLC35F4, ARRDC5, AURKB, ZMYM2, TICAM1, VIRMA, TNPO1, PODXL, ARL13B, SYNE1, DHX16, USP44, ACBD6, PACRGL, PDGFRL, PJA2, CAMKMT, POLD3, RNF38, OSR1, PCDH15, CDH6, PAK1IP1, ZRANB3, CDIPT, PPM1N, SPOCK1, SLC25A3, PLXNB2, STRN, PRC1, GPR61, KLF5, ZNHIT2, GJB6, HOXC11, NEMP2, ETFDH, NAV2, TTK, PRDM2, HMBOX1, IMPG2, SMIM11, CORO6, PTDSS1, ATG7, EIF4E3, A2ML1, ADD2, SLC35F1, SNCAIP, SPMAP2, CRYBA1, TM7SF2, RELN, TMEM247, DCAF17, VILL, WSCD2, NGRN, TMIE, CSMD2, TMIGD1, ENTREP2, VAV2, CACNG4, SEMA5A, BRINP2, PPARGC1A, CDC6, P2RX1, MIF4GD, KCTD10, TP63, ARHGAP44, MUCL3, RFLNB, DISP1, NEGR1, LRRCC1, CNIH2, DHRS13, ALDH18A1, FAIM2, DACH1, TRAF7, SLC7A14, ABHD2, GSDMB, GALNT2, NKAIN2, SIN3A, NAPG, TLCD3B, PLEKHG3, FEM1A, FURIN, KIAA0319L, IFNGR2, CTNNA2, CDC42BPA, FAM240A, SKIL, ABCA5, RPA3, KCNN2, HIPK2, RAD18, TP53BP2, PDLIM5, NAA60, TMPRSS4, FIBP, SEZ6, SLIT2, FKBP2, MAF, SIPA1L1, TFCP2L1, MRPL49, CTC1, IL33, MYO1A, ADAMTS5, MAPK11, RAP1GAP2, HOXC6, CTSK, MSI2, FAM204A, ABHD15, PIGQ, BBS9, MYBBP1A, DCHS1, TMEM11, TMEM63C, BRPF3, ANKS1B, CXCR5, SUDS3, PRRX2, ADARB2, VKORC1L1, RPH3AL, LYSMD1, IDH3B, WFDC8, PPM1E, MAGI1, TRIM27, TMCC3, HERC1, SUCLG2, MAF1, CSNK1G1, NAA40, TBX4, ZDHHC3, TSPO, DOC2A, NAA15, PPP2R5A, MGARP, FOXH1, GRB2, SMNDC1, SOD1, STPG2, NPAS4, ARSB, KL, IL15, SOFU1, ARHGEF1, RDX, KCNE1, CALML6, ASIC2, ZNF774, ZBTB7C, HRCT1, DHX40, RHNO1, THNSL1, KIF6, TMPRSS3, SPN, TAOK3, KIAA0408, TAS2R4, EVA1C, LRRC57, SCAPER, VPS53, CTSW, KCNJ2, WDR37, NDUFA10, CIMAP1D, TSNAX, NUP93, NUFIP2, BAD, PTPN9, GRM1, RGS9, THUMPD3, TMEM64, CNTN5, ATP8B4, SPAAR, TECTA, NUPR2, WIZ, RAB40C, LARP4B, PPP1R14B, CD19, GTF2B, NCOA1, TRIM6, NDUFC1, LARS2, GOLGA7, UBE3B, STAC, ZDHHC24, GPR88, SCNM1, SGTB, MACF1, PTPN12, MROH1, SLC41A1, CYLD, FGD6, EPC2, TGS1, EPHA4, BRINP3, MRPL11, RIN1, CCL1, ITGAX, ASPA, OTULIN, RCAN1, CD200, FERMT3, NGFR, CAAP1, RBM47, ACAD9, HSF5, HNF4G, QSOX1, ERCC4, NAB2, HOXC13, CCS, MET, VARS2, WWC1, EPS15L1, TTC27, UBE2D3, GJA3, SMIM3, LRP2, PCYT1A, VDAC1, WAC, ERN1, RABEP2, ZC3H3, EPHX2, RTN2, NCOA4, CDC14A, PRR35, MACROD1, BAZ1A, RHBDL3, TMEM123, SUPT4H1, TAC4, A4GALT, POLR2D, RNF217, HSPA5, HOXC8, DELE1, UBR3, FES, CCDC171, DPP3, ZBTB34, RTTN, EDIL3, PCDH1, TGOLN2, MIPEP, DHRS11, GRHPR, SEC11A, CREB3L2, LRRC52, PAQR8, KPNA4, DNAH11, GLIS3, LDAH, UBQLN3, HINT2, ERMP1, TTC13, EFEMP2, TCF7L1, CACNA1S, KCND2, FUT8, ARHGAP8, KRT39, BNC2, PLIN3, HDAC10, SH3PXD2B, HBP1, ZBTB5, DISC1, SMIM35, KCNA6, MDFIC2, ARHGEF12, UPF3B, TRAPPC13, ORMDL3, FXYD4, APBB1, VPS26B, BCL9L, MTURN, CD79A, ALS2CL, VASP, SAMD7, PDE4D, TRIML2, DCAF12, SGSM1, NRG2, SCN5A, GLIS2, ZZEF1, TTC28, AKR1C3, FSTL4, CX3CR1, BBC3, JAG2, CAPZA2, RASSF8, NEMP1, SELENOP, TMOD4, NPAS3
